Paper: PMC5440220
Gene lists read by software from the paper's tables and supplementary files (Rummagene). Names were converted to human gene symbols, whatever the organism studied; row order is not kept.

Column: v1.xml-Table_2-Helicase
Genes (5): DNA2, ERCC2, PIF1, RECQL4, SUPV3L1
